Source: Rummagene, which extracts columns of genes from supplementary tables. Genes are given as human symbols even where the study used another organism, and not in the table's order.

Genes (25): CFL2, SLC25A11, MBP, FABP3, IDH3G, INA, CNP, MOG, NDRG1, HPCA, APOD, ATP6V0A1, SYNJ1, SYT1, IDH3B, IDH3A, ARPC2, ARPC4, RAB3A, CAPZA2, STMN1, CAT, SLC25A22, MAPT, SLC17A7
Column: fnagi-15-1274073.nxml--Biological_process
Caption: old Podolica cattle, are broadly consistent with pathway changes observed in other animal systems (**Table 1**)  Some of the potential aging biomarkers identified in this study are summarized considering the biological process in which they are involved and the observed disorders in which they have been studied in correlation with aging in other organismsMitochondria metabolismATP6V0A1IDH3AIDH3BIDH3GCATFABP3APODMyelinationMOGMBPNDRG1CNPINARegulation of actin polymerizationARPC4STMN1ARPC2CFL2CAPZA2Synaptic plasticityPP3CAHPCATAUSynaptic vesicle cycleRAB3ASYT1SYNJ1SLC25A11SLC25A22SLC17A7

Genes (104): S100A13, PLP1, ACTR2, CRYAB, FTL, RAB1B, DNAJC5, MARCKSL1, ATP2A1, RANBP1, AQP4, HPCA, ARPC1A, SYNJ1, AP3D1, CLIC4, ALDH2, ARPC2, NDUFS7, SYN1, CAPN1, ACAA2, ACTR3, HEBP1, RAB3A, PPP3CA, CAPZA2, CAMK2B, SH3BGRL3, PRKCG, CAT, CRYM, ATP1A1, H1-2, PTGR1, ACTN1, NEFL, LLGL1, DDAH2, ARPC5L, MBP, MOG, VSNL1, SLC8A1, S100A4, ATP6V0A1, CFL2, FTH1, NEFM, SPR, FLOT2, NDUFA9, CPNE6, PVALB, IDH3A, ATP6V1A, GLTP, ERMN, HP, SLC25A11, ECHS1, SDHB, NDUFA12, MARCKS, AKR1B1, NMRAL1, CSTB, OAT, VCAN, MYO1D, PHB2, CPLX2, OPCML, GPD2, SLC17A7, CRIP2, PDE2A, NCDN, STMN1, IDH3B, CNP, NAXD, PHB1, ATP6V0D1, STX1A, ATP8A1, SLC25A22, PLCB1, SLC2A3, INA, ARPC4, APOD, VAPB, IDH3G, LGALS1, FLOT1, MIF, TPPP3, CNRIP1, ARPC3, SYT1, FABP3, NDRG1, HAPLN1
Column: Table_1.XLSX-sheet3_AG_AD_FC_significant-Gene
Caption: using a Student’s T-test with a Benjamini-Hochberg corrected value of p threshold of 0.05 (**Supplementary Table S1**)  Click here for additional data file

Paper: PMC10641839
